Gene lists read by software from the paper's tables and supplementary files (Rummagene). Names were converted to human gene symbols, whatever the organism studied; row order is not kept.

Genes (60): ACTB, ADA, AICDA, AURKA, BCL2, BCL6, BLNK, CBX2, CCNA2, CCNB1, CCNB2, CCNE1, CD19, CD1C, CD1D, CD200, CD22, CD24, CD27, CD38, CD4, CD69, CD74, CD79A, CD79B, CD80, CD81, CD86, CR2, CXCR4, CXCR5, DDIT3, EBF1, FLT3LG, FOXO1, HDAC4, HDAC5, HDAC7, HDAC9, IKZF1, IL10, IL2RA, IL6, IL7, IRF4, IRF8, ITGAX, MKI67, PAX5, PCNA, POU2AF1, POU2F2, RAG1, RRM2, SPIB, TFE3, TGFB1, TLR7, TOP2A, XBP1
Column: Data_Sheet_2.xlsx-Single_cell_mRNA_analysis_raw_d-Gene
Caption: Click here for additional data file

Paper: PMC6596277
